Paper: PMC7772804 (part 1 of 7)
Source: Rummagene, which extracts columns of genes from supplementary tables. Genes are given as human symbols even where the study used another organism, and not in the table's order.

Column: mmc2.xlsx-Supplementary_Table1-cDC1
Caption: NK cell-depleted hosts revealed the presence of 18 different immune cell clusters (Figure 4A; **Table S1**)  Table S1. List of Cluster Biomarkers, Related to Figure 4
Genes (1721): AATF ABCA5 ABCA6 ABCB4 ABCB8 ABCC4 ABCE1 ABHD15 ABHD17B ABHD6 ACACA ACADL ACAT2 ACOT11 ACOT6 ACOT7 ACOX3 ACSL3 ACSS1 ACTN1 ACTR5 ACVR2A ADAM11 ADAM22 ADAM23 ADAM30 ADAMTS4 ADGRA2 ADGRG5 ADO ADORA3 ADPGK ADRA2A AFDN AFF3 AFG2A AGPAT4 AHR AIG1 AK8 AKAP11 AKT3 ALCAM ALDH16A1 ALDH18A1 ALDH1A3 ALDH1B1 ALDH9A1 ALDOC ALG12 ALG8 ALKBH1 ALMS1 AMOT AMZ1 ANGPTL2 ANK1 ANKLE1 ANKRD13A ANKRD55 ANLN ANP32E ANPEP ANXA6 AOC1 AP1AR AP1M2 AP1S3 APEX1 APMAP APOD APOO AQP3 AQR ARFGEF3 ARHGAP11A ARHGAP22 ARHGAP23 ARHGAP32 ARHGAP33 ARHGAP35 ARHGAP5 ARHGEF10 ARHGEF39 ARHGEF40 ARHGEF6 ARL10 ARL2BP ARL6 ARL6IP4 ARL8B ARMCX2 ARPC5L ARSB ASB2 ASCC1 ASF1B ASGR2 ASPM ASS1 ATAD2 ATAD5 ATG9B ATIC ATOH8 ATOX1 ATP23 ATP2A1 ATP4A ATP5IF1 ATP6V0A2 ATP8B1 ATRIP AURKA AURKB AVPI1 B3GALNT2 B4GALNT4 B4GALT4 BACE1 BACH2 BAHCC1 BARD1 BARX2 BATF3 BAZ1A BAZ2B BCAP29 BCAT2 BCL11A BCL2L12 BCL2L14 BCL3 BCL6 BCL9 BCS1L BEND4 BEX3 BHLHE22 BIN1 BIRC5 BLOC1S2 BMF BOLA3 BRCA1 BRCA2 BRI3BP BRIP1 BTBD3 BTLA BUB1 BUB1B BYSL BZW2 C1QBP C2CD3 C2CD5 CABIN1 CACNA1E CACNA1S CACNB2 CAD CADM1 CADM3 CALHM2 CAMK1D CAMK2G CAMKK1 CAPN5 CARD10 CARD11 CARM1 CARMIL1 CASP2 CASP6 CBFA2T3 CBX5 CCDC102A CCDC107 CCDC112 CCDC12 CCDC134 CCDC137 CCDC167 CCDC170 CCDC181 CCDC28B CCDC63 CCDC69 CCDC88A CCHCR1 CCL17 CCL22 CCNA2 CCNB1 CCNB2 CCND1 CCND2 CCND3 CCNE1 CCNE2 CCNF CCNJ CCR9 CCSER1 CCT3 CD163 CD180 CD200R1 CD207 CD24 CD244 CD2AP CD300A CD300C CD300LG CD34 CD48 CD7 CD74 CD83 CDC14A CDC20 CDC23 CDC25A CDC45 CDC6 CDC7 CDCA2 CDCA3 CDCA5 CDCA7 CDCA8 CDH1 CDH15 CDHR3 CDK1 CDK14 CDK2 CDK5RAP3 CDKL1 CDKL5 CDKN2C CDKN2D CDKN3 CDON CDS1 CELF4 CELSR1 CENPA CENPE CENPF CENPH CENPI CENPK CENPL CENPM CENPN CENPP CENPQ CENPS CENPU CENPV CENPW CEP128 CEP152 CEP19 CEP43 CEP55 CEP85 CEP85L CERCAM CFAP126 CFAP210 CFAP45 CFAP46 CFH CGAS CGREF1 CHAF1A CHEK1 CHL1 CHML CHN2 CHST7 CHTF18 CIITA CISD1 CIT CKAP2 CKAP2L CKB CKS1B CLASP2 CLDN1 CLDND1 CLEC10A CLEC1B CLEC2L CLEC4G CLEC9A CLSPN CLTB CLTRN CMTM8 CMTR1 CNN2 CNP CNTN2 CNTRL CNTROB COL17A1 COL23A1 COL27A1 COLGALT2 COMMD8 COPG2 COPS3 COPS7A COPS7B COQ6 CORO2A COX15 COX16 COX6B2 CPA2 CPNE2 CPNE3 CPNE5 CPT1C CREB3L2 CRELD2 CRIP1 CRIP2 CRIPTO CRLF2 CS CSAD CSE1L CSRP1 CST3 CST7 CTC1 CTNNA1 CTNNBIP1 CTNND2 CTPS1 CTXN1 CWF19L1 CWH43 CX3CL1 CXCL9 CXCR3 CXXC5 CYB5A CYCS CYP2S1 CYP51A1 CYP7B1 CYP8B1 CYSTM1 DACT1 DACT3 DAPK1 DAPP1 DBN1 DBNL DCSTAMP DCTPP1 DDIAS DDR1 DDT DDX39B DDX51 DDX56 DEK DENND3 DEPDC1 DEPDC7 DGKQ DHCR24 DHFR DHRS13 DHRS4 DHX37 DHX57 DIAPH3 DIPK1A DIS3 DKC1 DKK3 DKKL1 DLG2 DLG4 DLGAP5 DMAC2 DMC1 DNA2 DNAH14 DNAH2 DNAJB14 DNAJC25 DNAJC28 DNAJC7 DNAJC9 DNPEP DNPH1 DOCK10 DOCK4 DOCK6 DOP1A DPP4 DPY19L1 DPY30 DPYSL2 DROSHA DSCAM DSCC1 DSN1 DTL DTYMK DUS4L DUT DYNC2I2 DYNLL2 DYRK3 E2F2 E2F7 E2F8 EARS2 ECE1 ECI2 ECM2 ECT2 EEF1B2 EEF1E1 EEFSEC EFCAB11 EFHD1 EGF EGR3 EHF EIF2B2 EIF2B3 EIF2B5 EIF2D EIF3G EIF4E3 EIPR1 ELOVL6 EME2 EML3 EML4 ENAH ENC1 ENHO ENKD1 ENOPH1 EPB41L3 EPCAM EPHA2 EPM2AIP1 EPOP ERCC5 ERCC6L ERG28 ERLIN1 ERO1B ESCO2 ESYT3 ETNK2 ETV3 ETV6 EVA1B EVI5L EVPL EXO1 EXOG EXOSC5 EXOSC7 EXOSC8 EZH2 F2RL2 FADS1 FAM110A FAM117A FAM131A FAM131B FAM135A FAM135B FAM149A FAM171A2 FAM178B FAM217B FAM229B FAM234B FANCA FANCD2 FANCG FANCI FANCM FASN FASTKD3 FBL FBRSL1 FBXO4 FBXO45 FBXO48 FBXO5 FCGRT FCHO1 FCHSD2 FCRLA FDFT1 FDPS FDXR FEN1 FFAR1 FFAR2 FFAR4 FGD2 FGF7 FGFR1 FIGNL1 FKBP4 FLAD1 FLNB FLOT1 FLT3 FLT4 FLVCR2 FMNL2 FNBP1 FNDC4 FNDC7 FOXM1 FOXR1 FOXRED2 FPGS FRAT1 FSTL3 FTSJ3 FUNDC1 FUT7 FUZ FXYD1 FXYD7 FYN FYRD1 FZD1 G6PC3 GALNT12 GALNT3 GALR1 GAN GAR1 GARIN4 GARNL3 GART GATB GATM GBF1 GCAT GCDH GCSAM GDI2 GDPD5 GEMIN8 GEN1 GFRA2 GINS1 GINS2 GINS3 GIPC3 GLYCTK GM2A GMDS GMNN GMPPB GMPR2 GNA15 GNAL GNB4 GNG10 GOSR2 GPATCH4 GPD1L GPD2 GPN1 GPR135 GPR149 GPR155 GPR161 GPR171 GPR179 GPR180 GPR183 GPR33 GPR39 GPR4 GPR55 GPR68 GPR82 GPRASP3 GPRC5A GPRC5C GRAMD2A GRAMD4 GRAP2 GRIA3 GRK3 GRK6 GRM1 GRWD1 GSG1 GSTK1 GSTT1 GTF2IRD1 GTPBP4 H1-1 H1-10 H1-5 H2AC4 H2AX H2AZ1 H2AZ2 H2BC12 H2BC9 H3C3 HAAO HACD1 HAP1 HAS3 HAT1 HAUS4 HAUS5 HAUS6 HAUS7 HAVCR1 HDAC6 HDAC9 HDDC2 HEATR3 HEATR5A HECTD2 HELLS HEPACAM2 HERPUD1 HES2 HES6 HFE HHEX HIGD2A HINT3 HIPK2 HIRIP3 HIVEP2 HM13 HMCN2 HMGCR HMGCS1 HMGN1 HMGN3 HMMR HNRNPA1 HNRNPD HOMER2 HOOK1 HOXA4 HOXA5 HOXA6 HOXA7 HPS3 HPS6 HRH1 HRH2 HSD11B2 HSD17B13 HSD17B7 HSDL2 HSF5 HSPBP1 HTR7 HTRA3 HTT HUS1 HYLS1 HYOU1 IARS1 ICOSLG IDH3A IDI1 IFI44 IFITM1 IFITM5 IFT122 IFT140 IFT38 IFT57 IGHMBP2 IGSF8 IGSF9 IKBKB IL12A IL1R1 IL21R IL31RA IL36R IL4I1 ILDR1 IMMP2L IMPDH2 INA INTS11 INTS4 IPO13 IPO4 IPO9 IQCH IQGAP2 IRAG1 IRF4 IRF8 ISLR2 ISYNA1 ITFG2 ITGAE ITGAX ITGB7 ITM2C ITPR1 ITPRIPL1 IVD IVNS1ABP JAG2 JAK2 JAML JMJD7 JOSD2 JPT2 JUP KBTBD11 KCNE3 KCNIP3 KCNK12 KCNK6 KCP KCTD14 KCTD17 KDM2B KIF11 KIF14 KIF15 KIF17 KIF18B KIF1A KIF20A KIF20B KIF22 KIF24 KIF2C KIF4A KIF5A KIF7 KIF9 KIFC1 KIT KLF8 KLHDC9 KLHL15 KLHL18 KLHL23 KLK1 KLK8 KLRD1 KLRK1 KMO KNL1 KNOP1 KNSTRN KNTC1 KREMEN2 KRI1 KRT80 KRTAP4-9 KYAT3 KYNU L1CAM LACTB LAG3 LAPTM4B LAS1L LDLR LEFTY1 LGI4 LIG1 LIG3 LIMD1 LIMK1 LIN37 LINS1 LMF1 LMLN LMNB2 LMO1 LMTK2 LPAR3 LPCAT1 LPCAT4 LRATD2 LRBA LRR1 LRRC1 LRRC2 LRRC3 LRRC42 LRRC75A LRRC8C LRRK1 LRRK2 LRWD1 LSM2 LSM6 LSM7 LSP1 LSR LSS LTA4H LYAR LZTS1 MACC1 MACO1 MACROH2A1 MAD2L1 MAGEE1 MAGEE2 MAGEH1 MAGOHB MALT1 MAMSTR MAN2B1 MAP2K6 MAP3K14 MAP3K19 MAP3K4 MAP3K6 MAP4K1 MAP4K4 MAP9 MAPK11 MARCO MARVELD1 MASTL MAZ MBD4 MBNL1 MBNL3 MBTD1 MCCC2 MCM10 MCM2 MCM3 MCM4 MCM5 MCM6 MCM7 MCTP1 MCTS2 MDH1 MDN1 MDP1 ME2 MEAF6 MED22 MED30 MEIS1 MELK METAP1 METTL1 METTL16 METTL22 MFGE8 MFNG MFSD2A MGST3 MICAL1 MICAL2 MICAL3 MIGA1 MINDY3 MINK1 MIS18BP1 MKI67 MLEC MMAB MMP28 MMS22L MND1 MNMIP1 MNS1 MOB3A MOB3B MOGS MORN1 MORN2 MPC1 MPZL2 MRAS MRI1 MRM3 MRPL28 MRPL52 MRPS18B MRPS27 MRPS34 MRPS6 MRTFA MRTO4 MSANTD1 MSH2 MSH6 MSI2 MSMO1 MT-ND1 MTCH1 MTCL2 MTHFD2 MTMR14 MTMR4 MTREX MTTP MTUS2 MTX3 MVB12A MVD MXD3 MYBL1 MYBL2 MYCL MYG1 MYO15A MYO18A MYO1B MYO1G MYO1H MYO9A MYZAP N4BP3 NAA40 NAAA NAGA NAP1L1 NAP1L3 NAPSA NAV1 NBL1 NCAPD2 NCAPD3 NCAPG NCAPH NCAPH2 NCCRP1 NCKIPSD NCOA7 NDC80 NDUFA6 NDUFA9 NDUFAF4 NDUFAF6 NDUFS8 NECTIN1 NEIL3 NEK2 NEK3 NELFA NET1 NEURL1B NFATC2 NFKB1 NFYA NGFR NHP2 NIBAN1 NIP7 NIPSNAP1 NLE1 NLGN2 NME2 NME5 NME9 NMRAL1 NOA1 NOB1 NOL10 NOL6 NOL9 NOLC1 NOMO1 NOP16 NOP2 NOP58 NPFF NPY1R NR2C2AP NR3C2 NR4A2 NR4A3 NREP NRG2 NRM NRXN2 NSL1 NSMAF NT5M NUAK2 NUBP1 NUCB2 NUCKS1 NUDC NUDCD1 NUDT5 NUF2 NUP160 NUP205 NUP210 NUP62 NUSAP1 NVL NXPH4 OAF OCSTAMP ODAD4 OLFM1 OMP OPN3 ORAI1 OSGEP OTOF OTULINL OXCT1 P2RX5 P2RY10 P2RY14 P3H2 PA2G4 PABPN1L PACSIN1 PADI2 PAFAH1B3 PAICS PAK1 PAK4 PALB2 PALLD PANK1 PANX1 PANX2 PAQR4 PAQR5 PAQR8 PARN PARP8 PARPBP PARVG PASK PAXBP1 PBK PCBP3 PCCA PCGF6 PCLAF PCYT2 PDCD1LG2 PDE4C PDIA5 PDK3 PDZD4 PEX10 PFAS PFKP PGF PHACTR2 PHC1 PHETA2 PHF14 PHF19 PHF6 PHKB PHKG1 PHLPP1 PHLPP2 PIANP PICK1 PIF1 PIK3CB PIMREG PINX1 PIP4K2A PKIB PKMYT1 PKN3 PKP3 PLA2G12A PLAG1 PLAT PLBD1 PLCB2 PLCB4 PLCE1 PLCG2 PLEK2 PLEKHA1 PLEKHA5 PLEKHG5 PLEKHM3 PLET1 PLK1 PLK4 PLP2 PLPP1 PLPP2 PLSCR1 PLVAP PLXDC1 PLXNC1 PMAIP1 PMS2 PMVK PNMA1 PNPO PNPT1 POGLUT2 POLA1 POLA2 POLB POLD1 POLD2 POLE POLQ POLR1A POLR1E POLR1G POLR2H POLR3A POLR3K POMT1 PPA1 PPEF2 PPFIA4 PPFIBP1 PPFIBP2 PPIL1 PPM1E PPM1K PPM1M PPOX PPP1R14A PPP1R1A PPP5C PPP6R1 PPRC1 PPT1 PPWD1 PRC1 PRCP PRICKLE3 PRIM1 PRIMA1 PRIMPOL PRKAB2 PRKAR2A PRKD3 PRMT1 PRMT6 PRNP PROS1 PROSER2 PRPF18 PRPF19 PRR11 PRR5 PRR7 PRSS16 PRSS36 PRSS57 PSMA8 PSMB8 PSMB9 PSMC3IP PSME1 PTAR1 PTCD2 PTCH1 PTCHD1 PTCRA PTDSS2 PTGDR2 PTGER4 PTK2 PTMA PTMS PTP4A3 PTPA PTPN3 PTPN4 PTPRF PTPRM PTPRS PUM3 PURB PUS7 PWP2 PXDC1 PYCR2 QTRT2 R3HCC1 RAB11FIP4 RAB24 RAB26 RAB3A RAB3B RAB43 RACGAP1 RAD18 RAD51 RAD51AP1 RAD51B RAD54B RAD54L RAD9B RALA RAMP1 RAMP3 RANBP1 RANGRF RASA4 RASGRP3 RASSF7 RBAK RBBP7 RBCK1 RBL1 RBM10 RBM3 RBM44 RBMXL1 RCC1 RCL1 RECQL4 REL RELL1 RELT REM1 REM2 REPS1 REXO4 RFC4 RFC5 RFT1 RFWD3 RFX5 RFX7 RFXANK RFXAP RGS12 RGS7BP RHBG RHOBTB2 RHOJ RIN3 RMI2 RNASE6 RNASEH1 RNASEH2B RND3 RNF122 RNF123 RNF141 RNFT2 ROGDI ROM1 RPA1 RPA2 RPA3 RPAP2 RPGR RPL14 RPL28 RPS11 RPS4X RPS6KA1 RPS6KA4 RPS6KA5 RPSA RPUSD2 RRAD RRAGB RRM1 RRM2 RRP15 RRP9 RSAD1 RSPH1 RTCA RTCB RTL10 RTL5 RTL6 RTL8A RTL8B RTN1 RTN4RL1 RUBCNL RUNX1 RUNX2 RUSC1 RUVBL1 RWDD1 RWDD2A RYR1 S1PR3 SAAL1 SALL2 SAMD11 SARS2 SBSN SC5D SCAP SCARB1 SCD5 SCEL SCHIP1 SCML2 SCN2B SDAD1 SDCCAG8 SDF2L1 SDR39U1 SEC61B SELE SELENOH SELPLG SEMA4F SEPSECS SERPINF1 SET SETD7 SETDB1 SF3A1 SF3B3 SFXN1 SFXN2 SGO1 SGSM3 SH2D5 SH3BP4 SH3PXD2A SH3PXD2B SH3RF1 SH3TC1 SHCBP1 SHISA8 SHMT2 SHPK SHTN1 SIGIRR SIGMAR1 SIL1 SINHCAF SIPA1L3 SIRT3 SIRT6 SKA1 SKA2 SKA3 SLA SLAMF7 SLAMF8 SLAMF9 SLC12A9 SLC14A1 SLC16A13 SLC18B1 SLC1A4 SLC1A5 SLC22A23 SLC24A4 SLC25A13 SLC25A20 SLC25A23 SLC25A38 SLC25A4 SLC25A42 SLC30A4 SLC34A1 SLC35E2B SLC35H1 SLC38A1 SLC38A9 SLC39A10 SLC39A8 SLC41A1 SLC43A3 SLC44A2 SLC46A3 SLC4A11 SLC52A3 SLC5A3 SLC66A2 SLC67A1 SLC71A1 SLC7A1 SLC7A5 SLC8A1 SLC9A6 SLC9A7 SLK SMARCA2 SMARCB1 SMC1A SMC2 SMC6 SMDT1 SMIM5 SMYD5 SND1 SNRPA SNX21 SNX22 SOD1 SOX12 SPAG5 SPATS1 SPC24 SPC25 SPIB SPINT1 SPINT2 SPIRE1 SPNS3 SQLE SRCAP SREBF2 SRGAP3 SRL SRM SRPRB SRRT SRSF1 SRSF7 SRSF9 SSBP2 SSC5D SSR4 SSTR2 ST14 ST3GAL2 ST3GAL3 ST3GAL4 ST3GAL5 ST8SIA1 ST8SIA4 ST8SIA6 STAG3 STARD10 STARD4 STAT5A STBD1 STIL STING1 STK32C STK38L STKLD1 STMN1 STN1 STRADA STRBP STRIP2 STX16 SUB1 SUCLG1 SUCNR1 SUV39H1 SUV39H2 SV2B SYCE2 SYNE2 SYNE4 SYNGR2 SYNPO TAB1 TACC3 TADA1 TAF1D TAF4B TAF9B TAGAP TAMALIN TAMM41 TAOK3 TARS3 TATDN3 TAX1BP3 TBC1D16 TBC1D4 TBC1D8 TBC1D9 TBCCD1 TCF19 TCF4 TCHP TEDC1 TELO2 TENT5C TEP1 TET1 TEX2 TEX9 TFB1M TFDP2 TFRC THG1L THOC3 THOP1 TIAM1 TICRR TIFAB TIGAR TIMD4 TIMELESS TIMM10B TIMM21 TIMM9 TIMP1 TIPIN TJP3 TK1 TLE1 TLR3 TM4SF5 TMED3 TMEM109 TMEM120B TMEM132A TMEM138 TMEM147 TMEM150B TMEM176A TMEM177 TMEM178A TMEM221 TMEM236 TMEM238 TMEM25 TMEM268 TMEM39B TMOD1 TMPO TMSB10 TMTC2 TMTC4 TNFAIP8 TNFRSF13B TNFRSF13C TNFSF8 TNFSF9 TNIP3 TNNI2 TNNT3 TOMM40L TOP1MT TOP2A TOPBP1 TOR1A TP53 TPM2 TPRN TPX2 TRAF1 TRAF5 TRAP1 TRAPPC5 TRIM16 TRIM24 TRIM28 TRIM3 TRIM35 TRIM36 TRIM37 TRIM59 TRIM7 TRIP13 TRIT1 TRMT1 TRMT10A TRMT13 TRMT2A TRMT61A TROAP TRPC1 TRPT1 TRPV2 TRUB1 TSEN54 TSLIG3A TSLIG3C TSPAN13 TSPAN17 TSPAN2 TSPAN33 TSPAN9 TSPOAP1 TSTD1 TTC19 TTC3 TTC39A TTI1 TTLL12 TTLL4 TUBA1A TUBB TUBB2B TUBB4A TUBD1 TVP23A TWF2 TXNDC15 TXNDC16 TXNDC5 TYK2 TYMS TYW2 UBAC1 UBAP2 UBE2C UBFD1 UCHL3 UCK2 UCN2 UCP1 UGGT1 UHRF1 UNC119 UNC119B UNG UPB1 UPK1B URB1 URB2 UROD USP10 USP12 USP27X USP35 USP50 UST UTP20 UTP25 UVRAG VANGL2 VARS1 VARS2 VDR VIPR1 VPS25 VPS45 VRK1 VWA1 VWF WBP1 WDFY4 WDHD1 WDR12 WDR18 WDR3 WDR46 WDR76 WDR77 WDR86 WDR90 WFIKKN2 WNT11 XCR1 XK XKRX XPO4 XRCC1 XRCC3 XRCC6 XYLB YARS1 YBX3 YWHAH ZBED5 ZBTB18 ZBTB32 ZBTB46 ZBTB49 ZBTB8A ZC3HAV1L ZCCHC3 ZCWPW1 ZDHHC15 ZDHHC23 ZEB1 ZFP3 ZFP57 ZGRF1 ZKSCAN7 ZKSCAN8 ZMIZ2 ZMYM3 ZMYND19 ZNF431 ZNHIT2 ZNRD2 ZNRF2 ZP1 ZPBP ZSCAN26 ZWILCH

Column: mmc2.xlsx-Supplementary_Table1-cDC2
Caption: NK cell-depleted hosts revealed the presence of 18 different immune cell clusters (Figure 4A; **Table S1**)  Table S1. List of Cluster Biomarkers, Related to Figure 4
Genes (989): ABCA6 ABCA9 ABCC2 ABCC4 ABCD1 ABHD15 ACER3 ACOT11 ACSF2 ACSS1 ADAM22 ADAMTS6 ADAT2 ADCK1 ADCY4 ADGRA2 ADGRG5 ADNP ADRA2A ADSL AFDN AGPAT4 AHCYL2 AK8 ALCAM ALG12 ALPK1 ALX3 AMMECR1 AMOT AMZ1 ANK2 ANKLE2 ANKRD23 ANKRD55 ANP32E AP1S3 APBA1 APEX1 APH1B APOD AQP3 ARF4 ARFGEF3 ARHGAP15 ARHGAP23 ARHGAP26 ARHGAP39 ARHGAP6 ARHGAP9 ARHGEF10 ARHGEF6 ARL10 ARL13B ARL2BP ARL3 ARL5B ARL5C ARL6 ARMC6 ARSI ASCC1 ASGR2 ATAD5 ATF3 ATF6 ATOX1 ATP6V0A2 ATRIP AVPI1 B4GALNT4 B4GALT4 BACE1 BACH2 BAHCC1 BAK1 BARD1 BATF BATF3 BCAT2 BCKDHB BCL11A BCL3 BCL6 BEND4 BLOC1S2 BOP1 BORCS5 BRI3BP BRMS1 BSN BTBD3 BTLA BYSL BZW2 C1QTNF12 CABP5 CACTIN CADM1 CADM3 CALCB CALHM2 CALR CAPN12 CAPN3 CAPN5 CARD11 CASP6 CBFA2T3 CCAR2 CCDC102A CCDC112 CCDC134 CCDC170 CCDC24 CCDC28B CCDC32 CCDC69 CCDC88A CCNB2 CCND1 CCND2 CCND3 CCNE1 CCNL1 CCSER1 CD163 CD180 CD22 CD226 CD244 CD2AP CD300A CD300C CD300E CD300LG CD34 CD40 CD48 CD7 CD74 CD83 CDC14A CDK14 CDS1 CDYL2 CELF4 CENPV CEP55 CFAP126 CFAP45 CFH CHML CHN2 CIITA CKB CLASP2 CLDN10 CLDN7 CLDND1 CLEC10A CLEC4G CLEC9A CLIC4 CLTB CMTM8 CMTR1 CNKSR3 CNN2 CNNM4 CNTN2 COL27A1 COL4A4 COMMD8 COPG2 CORO2A COX18 COX6B2 CPN1 CPT1C CRELD2 CRIP1 CRIP2 CRPPA CRYBG1 CRYBG3 CSAD CSF2RA CSRNP1 CSRP1 CST3 CTNNA1 CTNND2 CTSG CTSH CTU2 CTXN1 CYCS CYP27A1 CYP2S1 CYP51A1 CYTH4 CYTIP DAPK1 DAPP1 DCAF4 DDI2 DDOST DDR1 DDX51 DENND4A DEPTOR DERL3 DHCR24 DHRS4 DHX40 DIPK1A DIS3L DNA2 DNAJB11 DNAJB5 DNAJC16 DNAJC25 DNAJC27 DOCK10 DOT1L DPP4 DPY19L1 DPYSL2 DQX1 DUSP2 DUSP22 DUSP3 DUSP8 DYRK2 DYRK3 E2F2 EAF2 ECD ECE1 EEF1AKMT4 EFHD1 EFR3A EGF EGR1 EGR2 EGR3 EHF EID3 EIF2AK4 EIF2D EIF3F ELF3 ELK1 ELMO2 ELOVL5 ELOVL6 ELP5 EML6 ENHO ENKUR ENOPH1 EPB41L3 EPHB1 EPS8 ERCC5 ERCC6L ERF ERLIN1 ERO1B ERP29 ESPN ETNK2 ETV3 ETV6 EVI2A EXO1 EXOC3L1 EXOSC5 EXT1 FADS1 FADS2 FADS6 FAM117A FAM131A FAM149A FAM234A FAR2 FASN FBF1 FBL FBRSL1 FDPS FEM1A FFAR1 FFAR2 FFAR4 FGD1 FGD2 FGF10 FGF7 FGFR1 FKBP7 FLNB FLT3 FMR1NB FNBP1 FNDC1 FNDC4 FNDC7 FOSB FOXO1 FOXRED2 FRMD4A FUNDC1 FUT7 FXYD1 FXYD4 FXYD7 FYN G6PC3 GABARAPL1 GDPD5 GEMIN6 GLIPR1 GLIS1 GLUD1 GM2A GMPPB GNB1L GNG10 GNMT GOT1 GPATCH4 GPR132 GPR155 GPR171 GPR18 GPR3 GPR4 GPR82 GPRASP3 GPRC5A GPRC5C GRAMD1C GRAMD4 GRAP2 GRIA3 GRK3 GRK4 GSG1 GSTK1 GTF2H4 GTF3C5 GXYLT2 H1-6 H2AZ1 H3C1 HAAO HACD1 HDAC10 HDAC9 HDDC3 HDX HECTD2 HERPUD1 HEXB HFE HGH1 HIGD2A HIPK2 HIVEP2 HLCS HMGCS1 HNRNPA1 HOXA7 HPGD HPS5 HR HRH1 HSD17B7 HSD17B8 HSDL2 HSPB6 HTR7 HYOU1 ICAM1 ICAM4 ICOSLG IDH3G IDI1 IDS IER2 IFI35 IFITM3 IFITM5 IFT140 IFT57 IGF2BP1 IGSF9 IKBKB IL31RA IL33R IL6 IL6R IL6ST ILDR1 IMMP2L INO80B INPP5F INSIG1 INTS1 IQGAP2 IRAG1 IRAG2 IRF4 IRF5 ISYNA1 ITGB1BP1 ITGB7 ITPKC ITPR1 ITPRIPL1 IVD IZUMO1 JAG2 JAK2 JAK3 JMJD7 JUND JUP KANTR KBTBD11 KCNB1 KCNC3 KCND1 KCNE3 KCNIP3 KCNK12 KCTD14 KDM2B KDM5D KDM6B KHK KIF2C KIF9 KLF10 KLF11 KLF16 KLF4 KLF8 KLHDC9 KLK8 KLRD1 KLRK1 KMO KPNA6 KRT80 KYAT3 KYNU L1CAM LACTB LARP1 LBH LCLAT1 LDLR LDLRAD4 LIMD1 LIMD2 LMAN2L LMF1 LMO1 LMO4 LPCAT1 LPCAT4 LRBA LRFN1 LRRC45 LRRC4C LRRK1 LRRK2 LSMEM1 LSP1 LSR LTA4H LTO1 LTV1 MACROH2A1 MAFF MAGOHB MAMDC4 MANSC1 MAP2K6 MAP3K11 MAP3K6 MAP3K8 MAP3K9 MAP4K1 MAP7D3 MARCKSL1 MARVELD1 MAST1 MBNL1 MBNL3 MBTD1 MCUB ME2 MEAF6 MED13L MED27 MED29 MED30 MEFV MEIS1 METTL23 MICAL3 MID1 MIDEAS MIEF2 MIER2 MINDY3 MINK1 MLF1 MLH1 MNMIP1 MOB3B MPRIP MPV17L MRPL16 MRPS28 MRTFA MRTO4 MSH6 MSMO1 MTA3 MTCL2 MTG1 MTHFSD MTMR14 MTMR4 MTO1 MTX1 MUC1 MUL1 MVK MYADM MYBPC3 MYCBP2 MYO1G NADSYN1 NAGA NAP1L1 NAPSA NAV1 NBN NCCRP1 NCKIPSD NDNF NDUFA6 NDUFAF4 NDUFS8 NECTIN1 NEGR1 NF2 NFAM1 NFATC2 NFKB1 NFKBIA NFKBIB NFKBID NFKBIE NFKBIZ NFYA NGF NGFR NHSL2 NIBAN1 NIM1K NIPSNAP1 NLRP10 NME2 NME7 NMNAT1 NMRAL1 NOC3L NOL6 NOP16 NOP58 NOSTRIN NPEPL1 NPHS1 NPY1R NR2F6 NR4A1 NR4A2 NR4A3 NREP NRROS NRTN NRXN2 NT5DC3 NUAK2 NUDCD1 NUP210 NXPE3 NXPH3 OAF OCSTAMP OLFM1 OPN3 ORAI1 OSGEP OSGIN2 OTULINL OXCT1 P2RY1 P2RY10 PA2G4 PACS2 PADI2 PAF1 PAK1 PAK4 PALLD PANK1 PANX1 PAQR8 PARP8 PAXX PCK2 PCYT2 PDE6A PDIA5 PDXK PDZD4 PEX26 PFKP PHACTR2 PHETA2 PHLPP1 PHLPP2 PIANP PID1 PIM1 PIP4K2A PKP3 PLAGL1 PLAT PLBD1 PLCB2 PLCG2 PLCL1 PLD4 PLEKHA1 PLEKHA5 PLEKHG2 PLEKHM3 PLPP2 PLPPR4 PLSCR1 PLVAP PLXNC1 PLXND1 PMAIP1 PNMA1 PNPO POLB POLD2 POLR1A POLR1C POLR2E POMC PPARD PPARG PPFIA4 PPIF PPM1K PPM1M PPP1R14A PPP1R15A PPP2CA PRCP PRDM5 PRDM9 PRKAB2 PRKAR2A PRKCE PRKD3 PRKX PRMT1 PRPS1 PRR18 PRR5 PRSS57 PTCD2 PTCHD1 PTGER3 PTGER4 PTMS PURB PUS7 PVR PYGM PYURF QRICH2 QRSL1 QTRT2 RAB29 RAB36 RACGAP1 RAMP1 RARG RASA4 RASD2 RASGEF1B RASGRF2 RASSF4 RASSF5 RBM3 RCL1 RDM1 RECQL5 REL RELL1 REM2 REXO4 RFX5 RGS18 RIC3 RIC8A RILPL2 RIN3 RMP64 RNASE6 RND3 RNF122 RNF150 RNF166 RP2 RPP40 RPRML RPS11 RPS6KA4 RPS6KB2 RRAD RRP12 RRP15 RTCA RTL5 RTN1 RTN4RL1 RUBCNL RYR1 S100A4 SAAL1 SACK1F SAMD4B SCAF4 SCN2B SCN3A SCRN2 SDCCAG8 SDF2L1 SEC16B SELENOH SEPSECS SEZ6L2 SFR1 SFXN2 SGIP1 SGK3 SGMS1 SGSM3 SH2D6 SHB SHISA8 SHPK SHQ1 SHTN1 SIGIRR SIGMAR1 SIRT3 SLAMF7 SLAMF8 SLAMF9 SLC12A9 SLC14A1 SLC15A2 SLC16A2 SLC1A5 SLC20A1 SLC25A13 SLC25A35 SLC27A3 SLC28A3 SLC30A4 SLC34A1 SLC35B1 SLC35B2 SLC35C1 SLC35H1 SLC38A1 SLC38A9 SLC39A10 SLC39A11 SLC41A1 SLC46A3 SLC4A11 SLC4A7 SLC5A3 SLC67A1 SLC7A1 SLC7A3 SLC7A5 SLC9A2 SLC9A6 SLC9A7 SLCO2A1 SLK SMARCA2 SMDT1 SMIM5 SNRPA SOCS3 SOD1 SOWAHC SOX12 SOX9 SP110 SPAG9 SPATA2 SPIB SPIN4 SPIRE1 SPNS3 SPRY1 SQLE SREBF2 SRGAP3 SRSF7 SRSF9 SSBP2 ST3GAL2 ST3GAL3 ST3GAL4 ST3GAL5 ST8SIA1 ST8SIA6 STAP1 STARD5 STAT5A STBD1 STING1 STK38L STN1 STOX2 STX16 STXBP6 SUB1 SULF2 SULT1A1 SUPV3L1 SV2B SWSAP1 SYNE2 SYNGR2 TACC1 TAF9B TAGAP TAGLN2 TAMALIN TAOK3 TAX1BP3 TBC1D16 TBC1D19 TBC1D4 TBC1D9 TCAP TCP11L1 TDRD3 TEDC1 TEP1 TERT TEX9 TFB1M TFEB TGFB1I1 TGIF2 THEM6 THUMPD3 TIAM1 TICAM2 TIFAB TLE1 TMCC2 TMEM109 TMEM132A TMEM147 TMEM176A TMEM176B TMEM229A TMEM238 TMEM88 TMTC2 TNF TNFAIP3 TNFRSF12A TNFRSF13B TNFRSF13C TNFSF15 TNFSF18 TNFSF4 TNFSF9 TNIP3 TNNI2 TOB2 TOE1 TOX3 TPBG TPGS2 TPK1 TRAF1 TRAF5 TRAPPC5 TRIM16 TRIM2 TRIM36 TRIM68 TRIM69 TRIML2 TRIQK TRIT1 TRMT61A TRPS1 TSPAN13 TSPAN17 TSPAN33 TSPO TSPYL1 TSR1 TUBA1A TUBB3 TUSC1 TUT1 TYK2 UAP1 UBE2E3 UBE2F UBE3D UNC119B UPB1 USP2 USP35 USP54 UST UTF1 UTP20 UTP25 UVRAG VANGL2 VARS1 VAV2 VIL1 VPREB1 VRK1 WDFY4 WDR12 WDR3 WFIKKN2 WNT11 XAB2 XKR5 XKRX YBX3 YDJC ZBTB10 ZBTB18 ZBTB46 ZC3H12C ZDHHC13 ZDHHC23 ZFAND5 ZFP36 ZFP57 ZKSCAN7 ZMIZ2 ZMYND19 ZNRF2 ZYX
